Paper: PMC4178056
Source: Rummagene, which extracts columns of genes from supplementary tables. Genes are given as human symbols even where the study used another organism, and not in the table's order.

Column: pone.0107925.s005.docx-0-Official_gene_name; pone.0107925.s012.docx-0-Official_gene_name
Caption: **Table S1**  Top-50 bridge protein information. We showed statistics of each bridge protein about discriminative power (T-score and T-test P) using datasets of Sheffer et al.(DOCX)  Click here for additional data file
Genes (50): ARNT, ATF4, BCL3, CASP8, CEBPD, CREBBP, CTBP1, CTNNB1, DCTN2, DDX5, EEF1D, EGR1, EP300, FOS, GABPA, GAPDH, GSK3B, HDAC1, HNF1A, HNF4A, HNRNPA3, HNRNPU, IRF2, JUN, LDHA, MYBBP1A, MYOD1, NACA, NR3C1, NUCLEOLIN, PIAS1, POU2F1, PPARA, PPARG, PPARGC1A, PTMA, RELA, RXRA, RXRG, SLC2A4, SP3, SRF, STK11, SUMO4, TCF12, TGS1, THRB, TOP2B, TP53, UBE2I

Column: pone.0107925.s012.docx-1-Official_gene_name
Caption: **Text S1**  Characteristics of bridgeness scores. (DOCX)  Click here for additional data file
Genes (31): APOA1, ATXN1, CASP8, CAV1, CREBBP, EP300, FHIT, GAPDH, GSK3B, HNF1A, HNF4A, HSF4, ING2, ITGB3BP, MAPK3, NR5A2, PIAS1, PPARA, PPARGC1A, RB1, RECQL5, RXRA, RXRG, SCP2, SLC2A4, SMURF2, SP3, STAT1, TAF1, TP53, UBE2I

Column: pone.0107925.s007.docx-0-Official_gene_name
Caption: **Table S3**  Sensor and enzyme proteins in bile acid or glucose metabolism. (DOCX)  Click here for additional data file
Genes (118): ABCA1, ABCB11, ABCC3, ACAA1, ACOT1, ACOT12, ACOT2, ACOT4, ACOT6, ACOT7, ACOT8, ACOX1, ACOX2, ACOX3, ACSS1, ADHFE1, AKR1A1, AKR1D1, ALDH1B1, ALDH2, ALDH3A1, ALDH3A2, ALDH7A1, ALDH9A1, ALDOB, BAAT, CS, CYP27A1, CYP3A4, CYP7A1, CYP7B1, CYP8B1, DBI, DLAT, DLD, EGLN1, EGLN2, EGLN3, EHHADH, ENO1, ENO2, ENO3, G6PC1, GPI, HIF1AN, HK1, HSD3B1, HSD3B2, ME1, ME2, ME3, NR1H4, NUP107, NUP133, NUP153, NUP155, NUP160, NUP188, NUP205, NUP210, NUP210L, NUP214, NUP35, NUP37, NUP42, NUP43, NUP50, NUP54, NUP58, NUP62, NUP62CL, NUP85, NUP88, NUP93, NUP98, PC, PCK1, PCK2, PDHA1, PDHA2, PDHB, PDHX, PFKFB1, PFKL, PFKM, PFKP, PGAM1, PGK2, PKM, RANBP2, SCP2, SLC10A1, SLC10A2, SLC16A1, SLC16A3, SLC16A7, SLC16A8, SLC25A1, SLC25A10, SLC27A2, SLC27A5, SLC32A1, SLC36A1, SLC38A1, SLC38A2, SLC38A4, SLC6A14, SLC6A6, SLCO1A2, SLCO1B1, SLCO1B3, SLCO4A1, SOAT1, SOAT2, SRD5A1, SRD5A2, SRD5A3, STARD3

Column: pone.0107925.s006.docx-0-Bridge_proteins
Caption: **Table S2**  Evidence of bridge proteins involved in the regulation of bile acid homeostasis. Shown was previous literature that identified bridge proteins as being involved in the regulation of bile acid homeostasis. In the second column, we provided literature with definitive evidence that defects of some bridge proteins cause abnormal changes of bile acid levels. In the third and fourth columns, we provided literature with indirect evidence: studies in the third column showing that bridge proteins were regulated by or co-activated with a bile acid sensor; studies in the fourth column showing that bridge proteins regulated enzymes in bile acid metabolism.(DOCX)  Click here for additional data file
Genes (14): CTNNB1, EGR1, EP300, FOS, HNF1A, HNF4A, JUN, NR3C1, PPARA, PPARGC1A, RXRA, SLC2A4, STK11, TP53
